Paper: PMC7229159 (part 4 of 5)
Source: Rummagene, which extracts columns of genes from supplementary tables. Genes are given as human symbols even where the study used another organism, and not in the table's order.

Column: 41467_2020_16225_MOESM8_ESM.xlsx-Sheet1-Unnamed_2
Caption: Supplementary Data 5
Genes (1657): AAK1, AASDHPPT, ABAT, ABCA5, ABCC5, ABHD12, ABHD14A, ABLIM2, ABRACL, ACAP3, ACHE, ACOT7, ACOT8, ACP1, ACTL6B, ACTR10, ACTR1A, ACTR1B, ACTR2, ACTR3, ACYP1, ADARB1, ADCK2, ADCYAP1, ADD2, ADGRB1, ADGRL1, ADISSP, AFDN, AGAP1, AGAP3, AHI1, AJAP1, AK5, AKAP11, AKAP12, AKAP6, AKAP9, AKR1B1, AKT3, ALCAM, ALDOA, ALKBH5, ALKBH6, AMN1, AMPD2, AMPH, AMY2B, ANAPC13, ANK1, ANK2, ANK3, ANKH, ANKRD13D, ANKRD17, ANKRD36, ANKRD36B, ANKRD36C, ANKRD39, ANKS1B, ANTKMT, ANXA6, AP1M1, AP1S1, AP1S2, AP2A2, AP2M1, AP2S1, AP3B2, AP3D1, AP3S1, APBB1, APBB3, APC2, APLP1, AREG, ARF3, ARF5, ARFGEF3, ARG2, ARHGAP24, ARHGAP35, ARHGAP36, ARHGAP44, ARHGDIG, ARHGEF10L, ARHGEF4, ARHGEF7, ARID4A, ARIH2, ARL4C, ARL6IP4, ARMC10, ARNT2, ARPC1A, ARPC1B, ARPC2, ARPC5, ARPC5L, ARPP19, ARPP21, ASIC3, ASNS, ASPDH, ASPH, ASPHD1, ASS1, ATCAY, ATL1, ATOX1, ATP13A2, ATP1A3, ATP1B1, ATP1B3, ATP2B1, ATP2B2, ATP2C1, ATP5F1A, ATP5F1D, ATP5F1E, ATP5IF1, ATP5MC1, ATP5MC3, ATP5ME, ATP5MG, ATP5MJ, ATP5MK, ATP5PD, ATP5PF, ATP5PO, ATP6AP1, ATP6V0A1, ATP6V0B, ATP6V0D1, ATP6V0E2, ATP6V1A, ATP6V1B2, ATP6V1C1, ATP6V1D, ATP6V1E1, ATP6V1F, ATP6V1G1, ATP6V1G2, ATP8A2, ATP9A, ATRX, ATXN10, ATXN2L, ATXN7L3, ATXN7L3B, AUH, AURKAIP1, AVL9, B3GALNT1, B3GALT2, B3GAT3, B4GALNT1, B4GALNT4, B4GALT6, B4GALT7, B4GAT1, BABAM1, BAG1, BAIAP3, BASP1, BBLN, BCAP31, BCAS2, BCAT1, BCL7B, BDNF, BEGAIN, BEND6, BEX1, BEX2, BEX3, BEX4, BEX5, BICDL1, BIN1, BIRC6, BLCAP, BLOC1S2, BLOC1S6, BMERB1, BMPR2, BNIP3L, BOLA3, BORCS8, BRK1, BRSK1, BRSK2, BRWD1, BSCL2, BSDC1, BTBD10, BTBD3, BTBD8, BUB3, C12orf76, C15orf61, C19orf53, C1QL1, C1orf122, C1orf216, C22orf42, C2CD5, C2orf80, CAB39, CACNA1A, CACNA2D1, CACNA2D2, CACNB3, CACYBP, CADM1, CADM2, CADM3, CADPS, CALB1, CALB2, CALCB, CALM2, CALM3, CALY, CAMK2A, CAMK2B, CAMK2D, CAMK2G, CAMK2N1, CAMK2N2, CAMKV, CAMLG, CAMTA2, CAPNS1, CAPRIN2, CAPZA1, CARHSP1, CARMIL2, CARTPT, CASD1, CASKIN1, CATSPER2, CBX3, CBX6, CCDC124, CCDC136, CCDC28A, CCDC85B, CCDC88A, CCDC90B, CCDC91, CCDC92, CCK, CCM2, CCNA1, CCNDBP1, CCNL2, CCT8, CD200, CD55, CD99L2, CDC37, CDC37L1, CDC42, CDC42BPA, CDH13, CDIP1, CDIPT, CDK16, CDK5, CDK5R1, CDK5R2, CDKN2D, CDS2, CELF2, CELF3, CELF4, CELF5, CEND1, CENPVL3, CEP15, CEP170B, CERS6, CES4A, CFAP119, CFAP36, CFC1, CFDP1, CHCHD1, CHCHD10, CHCHD4, CHCHD6, CHD5, CHGA, CHGB, CHMP3, CHN1, CHP1, CHST1, CHST2, CHST8, CIAPIN1, CISD1, CISD2, CISD3, CITED1, CITED2, CITED4, CKMT1A, CKMT1B, CLASP2, CLCN7, CLGN, CLIP3, CLSTN3, CLTA, CLTB, CLTC, CMAS, CMC1, CMC2, CMIP, CMSS1, CMTR1, CNIH2, CNOT7, CNPY2, CNRIP1, CNST, CNTNAP1, CNTNAP2, COA1, COCH, COL7A1, COMMD7, COMTD1, COPRS, COPS5, COPS6, COPS7A, CORO1A, CORO1C, CORO6, COX11, COX14, COX16, COX17, COX4I1, COX5A, COX5B, COX6A1, COX6B1, COX6C, COX7A2, COX7A2L, COX7B, COX7C, COX8A, COXFA4, CPEB1, CPEB3, CPLX2, CPNE7, CPNE9, CRABP1, CREBL2, CREG2, CRELD1, CRH, CRMP1, CS, CSDC2, CSRNP3, CSTF3, CTBP1, CTNNA2, CTXN1, CTXN2, CUTA, CXADR, CYB561, CYFIP2, CYLD, CYRIB, DAAM1, DACH2, DCLK1, DCTN1, DCTN3, DDA1, DDX10, DEF8, DENND5B, DENR, DGCR2, DGCR6, DGKB, DGKG, DGKZ, DGUOK, DHPS, DIPK1B, DIRAS1, DIRAS2, DIRAS3, DISP2, DLG2, DLG4, DLK1, DLL3, DMAC1, DMTN, DMXL1, DNAJA4, DNAJB14, DNAJB6, DNAJC12, DNAJC21, DNAJC5, DNAJC6, DNER, DNM1, DNM1L, DNM3, DOCK3, DOHH, DPP6, DPY30, DPYSL2, DRAP1, DRP2, DSTN, DTD1, DTNB, DTNBP1, DUSP26, DUSP4, DYNC1H1, DYNC1I1, DYNC1LI2, DYNLL1, DYNLL2, DYNLRB1, DYNLT3, EDF1, EDIL3, EEF1A2, EEF1B2, EEF1E1, EFNA3, EFR3B, EGFL7, EHD3, EI24, EIF2B5, EIF4A2, EIF4G3, ELAVL2, ELAVL3, ELAVL4, ELL2, ELMO1, ELMOD1, ELOB, ELOC, ELOF1, ELOVL4, ELP2, EMC4, EML6, ENDOG, ENO2, ENSA, ENTPD6, EPB41L1, EPB41L3, EPCAM, ERC2, ERI3, ERICH1, ERLEC1, ERP29, ETS2, EVL, EXOC1, EXOSC6, F12, F8A1, FAAH, FABP3, FADS3, FAIM2, FAM110B, FAM131A, FAM133A, FAM13C, FAM168B, FAM171B, FAM174A, FAM174B, FAM177A1, FAM216A, FAM219A, FAM234B, FAM241B, FARSA, FAXC, FBLL1, FBXL15, FBXL16, FBXL2, FBXO44, FBXO9, FBXW7, FDX2, FGF12, FGF13, FGF14, FIBP, FIS1, FKBP1A, FKBP1B, FKBP2, FKBP3, FKBP4, FKBP8, FLOT2, FLYWCH2, FNDC10, FNDC3A, FNDC9, FRA10AC1, FRRS1L, FSD1, FST, FUNDC1, FUNDC2, FXYD6, FXYD7, G3BP2, GABARAP, GABARAPL1, GABRA1, GABRA2, GABRA5, GABRB1, GABRB3, GABRE, GABRG2, GABRQ, GAD2, GADD45GIP1, GAL, GALNT11, GALNT8, GALNT9, GALT, GAP43, GARIN5A, GARRE1, GBA2, GCC2, GCHFR, GDAP1, GDAP1L1, GDI1, GET1, GFOD2, GFRA1, GFUS, GGA2, GGT7, GHITM, GLRA2, GLRA3, GLRB, GLRX2, GLRX3, GLRX5, GLS, GLS2, GNAO1, GNAQ, GNAS, GNAZ, GNB1, GNB5, GNG2, GNG3, GNG4, GNG8, GOLGA7B, GOLGA8A, GOLGA8B, GOT1, GOT2, GPC1, GPI, GPR158, GPR162, GPRASP1, GPRASP2, GPX3, GPX4, GRB10, GRB2, GRIA2, GRIA4, GRID2, GRIK1, GRIK2, GRIN1, GRINA, GRIP2, GRIPAP1, GRM7, GSK3B, GSPT2, GSTO1, GUCY1B1, GUK1, GZMB, H2BC11, H4C3, HABP4, HACD1, HAGH, HARS1, HCFC1R1, HDAC5, HDAC6, HDAC8, HDDC2, HDGFL3, HEBP2, HENMT1, HERC1, HERC2, HGS, HID1, HINT1, HK1, HMOX2, HNRNPD, HOOK2, HPCAL1, HPRT1, HRAS, HS6ST3, HSD11B1L, HSDL1, HSP90AA1, HSP90AB1, HSPA4L, HSPA6, HSPH1, HTR2A, HYOU1, ICA1, IDH3A, IDH3B, IDS, IFFO1, IGSF8, IMP4, INA, INAFM1, INHBA, INO80C, INPP1, INPP5F, IQSEC1, IQSEC3, ISCA1, ISCU, ITFG1, ITGA3, ITGB1BP1, JAKMIP1, JPH4, JPT1, JTB, KATNB1, KAZN, KBTBD6, KCNC2, KCND3, KCNIP1, KCNIP4, KCNJ6, KCNK1, KCNK12, KCNMA1, KCNQ3, KCNT1, KCTD17, KDM1A, KHDRBS2, KHDRBS3, KIAA0513, KIDINS220, KIF1A, KIF1B, KIF21A, KIF3A, KIF3C, KIF5A, KIF5C, KIFC2, KIFC3, KLC1, KLC2, KLHDC3, KLHL18, KLHL2, KLHL22, KRAS, KRT18, KRT19, KRT222, L1CAM, LAGE3, LARP1, LARP6, LBH, LCMT1, LDOC1, LENG8, LGI3, LIMK1, LIN7B, LMTK1, LONRF2, LPCAT4, LPIN1, LRATD1, LRRC4C, LRRC73, LRRTM2, LSAMP, LSM10, LSM4, LTAP1, LUZP2, LXN, LY6E, LY6H, LYNX1, LYPD1, LYPLA2, LYRM9, LYSMD2, MACROH2A1, MADD, MAEA, MAGEL2, MAL2, MANBAL, MAP1A, MAP1B, MAP1LC3A, MAP2, MAP2K1, MAP2K2, MAP2K4, MAP4, MAP6, MAP7, MAP7D1, MAP7D2, MAP9, MAPK10, MAPK6, MAPK8IP2, MAPK8IP3, MAPK9, MAPRE2, MAPRE3, MAPT, MAST1, MAST2, MAST4, MAZ, MBNL2, MBOAT7, MBP, MCAM, MCF2L, MCFD2, MCRIP1, MCTS1, MDH1, MDH2, ME3, MEA1, MEAF6, MED10, MED29, MEF2C, MEIS3, MESP1, METTL26, MIA3, MICAL1, MICAL2, MICAL3, MICOS10, MICOS13, MIF, MIGA1, MKKS, MKRN1, MLF2, MLLT11, MMD, MMP10, MMP24OS, MOAP1, MORF4L1, MORF4L2, MPC2, MPHOSPH6, MPHOSPH8, MPP2, MPRIP, MRFAP1, MRFAP1L1, MRPL17, MRPL20, MRPL33, MRPL34, MRPL4, MRPL41, MRPL46, MRPL55, MRPL9, MRPS15, MRPS23, MRPS25, MRPS26, MRPS33, MRPS35, MRPS7, MRTFA, MSANTD3, MSL1, MTCH1, MTLN, MTSS1, MTURN, MTX2, MUC12, MYCBP2, MYEF2, MYG1, MYL12B, MYL6B, MYO5A, MYO9A, MYT1L, MZT1, MZT2A, MZT2B, NAA10, NAA38, NAGK, NALF1, NANOS3, NAP1L2, NAP1L3, NAP1L4, NAP1L5, NAPA, NAPB, NAPG, NBDY, NBEA, NBL1, NCALD, NCAM1, NCBP2AS2, NCDN, NCKAP1, NCOA7, NCS1, NDEL1, NDFIP1, NDN, NDRG3, NDRG4, NDUFA1, NDUFA10, NDUFA12, NDUFA13, NDUFA2, NDUFA3, NDUFA5, NDUFA8, NDUFAB1, NDUFAF2, NDUFAF3, NDUFAF4, NDUFAF5, NDUFB1, NDUFB2, NDUFB3, NDUFB6, NDUFB7, NDUFB8, NDUFB9, NDUFC1, NDUFS5, NDUFS6, NDUFS7, NDUFS8, NDUFV1, NDUFV2, NDUFV3, NECAB2, NECAP1, NEDD8, NEFH, NEFL, NEFM, NEGR1, NEIL2, NENF, NETO2, NFASC, NFE2L1, NFU1, NGB, NGEF, NGRN, NHLH2, NHP2, NICOL1, NIPSNAP1, NIPSNAP3B, NISCH, NKIRAS1, NKTR, NLGN1, NLRP1, NMB, NME1, NMNAT2, NMT1, NNAT, NOP10, NPAS4, NPB, NPDC1, NPEPPS, NPIPA1, NPM2, NPRL2, NPTN, NPTX2, NPW, NR2F6, NR4A2, NREP, NRG1, NRGN, NRIP3, NRN1, NRP1, NRSN1, NRSN2, NRXN1, NRXN2, NSD3, NSF, NSFL1C, NSG1, NSG2, NT5C3B, NT5DC2, NUAK1, NUDCD3, NUDT11, NUDT14, NUDT15, NUDT3, NYAP1, OAZ1, OAZ2, OCIAD1, OCIAD2, OGA, OGDHL, OGT, OLA1, OLFM1, OMG, OPA1, OPTN, ORAI2, OSTM1, OTUB1, OXR1, P4HTM, PABIR2, PABPN1, PACSIN1, PAFAH1B1, PAFAH1B2, PAFAH1B3, PAIP2, PAK1, PAK3, PAM, PARM1, PARVB, PATJ, PBX1, PCBD1, PCBP4, PCDH11X, PCLO, PCMT1, PCNX2, PCP4, PCSK1, PCSK1N, PCSK2, PDCD5, PDE1A, PDE1C, PDE4A, PDE4DIP, PDIA2, PDK2, PDLIM7, PDS5B, PDXK, PDYN, PDZD11, PDZD7, PEBP1, PEG10, PEG3, PET100, PEX11B, PFDN1, PFDN2, PFDN4, PGAM1, PGAP1, PGAP4, PGM2L1, PGP, PGRMC1, PHF14, PHLDA2, PHLDA3, PHYHIPL, PI4KA, PIANP, PIN1, PINK1, PIP4P1, PIP5K1B, PITHD1, PJA1, PJA2, PKD1, PKIA, PKIB, PLCB4, PLD3, PLEKHA1, PLEKHB2, PLEKHJ1, PLPPR2, PMCH, PMEPA1, PNCK, PNMA1, PNMA2, PNMA3, PNMA5, PNMA6A, PNMA8A, PNMA8B, PODXL2, POLR2E, POLR2I, POLR2K, POLR3H, POP7, POPDC3, POU2F2, PPA1, PPFIA2, PPFIA3, PPFIBP1, PPIA, PPID, PPM1A, PPM1F, PPM1K, PPME1, PPP1R11, PPP1R12C, PPP1R14C, PPP1R7, PPP2R2C, PPP2R5B, PPP2R5D, PPP3CA, PPP3CB, PPP6R2, PRAF2, PRDX2, PRDX5, PRELID1, PREPL, PRKACA, PRKACB, PRKAR1A, PRKAR1B, PRKAR2B, PRKCB, PRKCZ, PRMT2, PRPF19, PRRG3, PRRT2, PRSS23, PRSS3, PSMA7, PSMB4, PSMB5, PSMB6, PSMB7, PSMC3, PSMC5, PSMD1, PSMD10, PSMD7, PSMD8, PSMG1, PSMG4, PTBP2, PTGES2, PTGS2, PTHLH, PTMS, PTOV1, PTPA, PTPN4, PTPN5, PTPRF, PTPRM, PTPRN, PTPRN2, PTPRO, PTPRU, PTS, PURA, PWWP3B, QDPR, QPCT, R3HDM1, R3HDM2, RAB11A, RAB11FIP4, RAB15, RAB1A, RAB22A, RAB27B, RAB2A, RAB33A, RAB3A, RAB3B, RAB3C, RAB3GAP2, RAB6A, RAB6B, RAB9B, RABAC1, RABEP1, RABIF, RAC3, RAD23A, RADX, RALYL, RANBP1, RANGAP1, RAP1GAP, RAP1GDS1, RASAL2, RASGEF1B, RASGRF1, RBFOX1, RBFOX2, RBFOX3, RBM26, RBM6, RBP4, RBPMS2, RCAN2, RCAN3, RCN2, REEP1, REEP2, REEP5, RELL2, RELN, RERE, RESP18, RETREG2, REX1BD, RFK, RGS11, RGS17, RGS2, RGS3, RGS4, RGS6, RGS7, RGS8, RHBDD2, RHBDL1, RHEB, RHOF, RHOT2, RIC3, RICTOR, RIIAD1, RIMS1, RIMS2, RIT2, RND2, RNF11, RNF128, RNF157, RNF175, RNF187, RNF208, RNF220, RNF7, RNF8, RNMT, RNPC3, RNPS1, ROGDI, RPAIN, RPP25, RPS19BP1, RPS6KA3, RPS6KA6, RPS6KL1, RPUSD3, RRAS2, RTBDN, RTL8C, RTN1, RTN2, RTN3, RTN4, RUBCN, RUFY2, RUFY3, RUNDC3A, RUNDC3B, RUSC2, RUVBL2, RYR3, SAE1, SANBR, SARAF, SATB1, SCAMP1, SCAMP5, SCAND1, SCG2, SCG5, SCGN, SCIMP, SCN1B, SCN2A, SCN3A, SCN3B, SCN9A, SCOC, SCRN1, SEC11C, SEC61A2, SELENOH, SELENOW, SEMA3E, SEMA6B, SENP5, SERGEF, SERINC1, SERINC3, SERP2, SEZ6, SEZ6L2, SFRP1, SGIP1, SGSM1, SGSM2, SGSM3, SH3BGRL3, SH3BP5, SH3GL3, SH3GLB2, SH3KBP1, SH3PXD2A, SHARPIN, SHFL, SHISA4, SHISA5, SHOC2, SHTN1, SIN3B, SKIC8, SLC12A5, SLC17A6, SLC17A8, SLC18A2, SLC22A17, SLC22A23, SLC24A3, SLC25A11, SLC25A12, SLC25A14, SLC25A4, SLC25A6, SLC26A11, SLC2A11, SLC2A13, SLC36A4, SLC38A1, SLC39A10, SLC4A3, SLC4A8, SLC5A3, SLC6A15, SLC6A17, SLC7A14, SLC8A1, SLC9A7, SLF1, SLIRP, SLIT1, SMAP2, SMARCA2, SMARCA4, SMARCD3, SMCO4, SMIM10L2A, SMIM10L2B, SMIM12, SMIM14, SMIM18, SMIM29, SMIM8, SMKR1, SMS, SMYD3, SNAP25, SNAP91, SNAPC5, SNCA, SNCB, SNCG, SNF8, SNRNP25, SNRPD2, SNRPN, SNTG1, SNU13, SNX10, SOD1, SORBS2, SPIN1, SPINT2, SPOCK1, SPOCK3, SPP1, SPRYD3, SPRYD7, SPTAN1, SPTB, SPTBN4, SRCIN1, SRD5A1, SRGAP3, SRM, SRP14, SRPK2, SRRM3, SRSF9, SSNA1, SSU72, ST3GAL3, ST7, ST8SIA3, STAC2, STARD10, STARD3NL, STAU2, STC1, STK25, STMN1, STMN2, STMN3, STMN4, STOML1, STOX2, STRAP, STUB1, STX1A, STX1B, STX4, STXBP1, STXBP5, SUCLA2, SUGP2, SUGT1, SULT4A1, SUMO1, SUMO3, SURF2, SUSD4, SV2A, SV2C, SYBU, SYCE1L, SYN1, SYNDIG1, SYNGR1, SYNGR3, SYNJ1, SYNPR, SYP, SYT1, SYT12, SYT13, SYT4, SYT5, SYTL2, TAC1, TAGLN3, TANC2, TAOK3, TBC1D19, TBC1D7, TBC1D9, TBCA, TBCB, TBPL1, TCAF1, TCEA2, TCEAL1, TCEAL2, TCEAL3, TCEAL4, TCEAL5, TCEAL6, TCEAL7, TECPR1, TERF2IP, TEX30, TFF1, TGFBR3L, TGOLN2, TH, THOC7, THSD7A, THY1, TIMCC, TIMM10, TIMM17A, TIMM17B, TIMM50, TIMP2, TLCD3B, TLE4, TLE5, TM2D3, TMED3, TMEFF2, TMEM106C, TMEM130, TMEM14A, TMEM151A, TMEM160, TMEM163, TMEM179, TMEM183A, TMEM196, TMEM208, TMEM233, TMEM35A, TMEM54, TMEM59L, TMEM9, TMEM91, TMOD2, TMSB10, TMSB4X, TMTC1, TMX4, TNK2, TNRC6A, TOLLIP, TOM1, TOM1L2, TOMM20, TOMM5, TP53BP1, TP53I11, TPD52, TPGS2, TPI1, TPM3, TPPP, TPRG1L, TRAPPC1, TRAPPC2L, TRAPPC4, TRAPPC6B, TRIM33, TRIM36, TRIM37, TRIM9, TRMT112, TRO, TRUB2, TSPAN13, TSPAN17, TSPYL1, TSPYL2, TSPYL4, TSR2, TSR3, TSTD1, TTBK2, TTC1, TTC3, TTC9B, TTLL7, TTYH3, TUBA1B, TUBA4A, TUBB, TUBB4A, TULP4, TUNAR, TUSC1, TUSC2, TUSC3, TXN, TXNL4A, UBE2E2, UBE2E3, UBE2F, UBE2M, UBE2N, UBE2O, UBE2Q1, UBE2T, UBE2V2, UBE3B, UBL5, UBXN6, UCHL1, UCHL3, UCHL5, UCN, UHMK1, ULK1, ULK3, UNC13A, UNC79, UNC80, UPP1, UQCC2, UQCR10, UQCR11, UQCRB, UQCRC1, UQCRFS1, UQCRH, UQCRHL, UQCRQ, UROS, USP11, USP14, USP22, USP33, USP34, USP5, UTS2, VAMP1, VAMP2, VAPB, VAT1, VAT1L, VDAC1, VDAC3, VEGFB, VEZT, VGF, VKORC1L1, VPS29, VPS35, VPS4A, VPS53, VSNL1, VSTM2B, VSTM2L, VTI1B, VWA5B2, WASF1, WASF3, WBP2, WBP4, WDR47, WDR5, WDR59, WSB2, WSCD1, XTBD1, YARS1, YJEFN3, YPEL3, YPEL4, YTHDC2, YWHAB, YWHAG, YWHAH, YWHAQ, YWHAZ, ZC2HC1A, ZC3H13, ZC3H15, ZCCHC12, ZCCHC17, ZDHHC22, ZFAND1, ZFAND2A, ZFHX3, ZFR2, ZMAT2, ZNF385D, ZNF580, ZNF692, ZNG1E, ZSWIM7, ZYG11B

Column: 41467_2020_16225_MOESM8_ESM.xlsx-Sheet1-Unnamed_3
Caption: Supplementary Data 5
Genes (240): AAAS, AGBL5, ANLN, APOBEC3B, APOLD1, AQR, ARHGAP11A, ARHGAP22, ARMC9, ASF1B, ASPM, ATAD2, AURKA, AURKB, BARD1, BIRC5, BORA, BRCA2, BUB1, BUB1B, C21orf58, C4orf46, CA14, CARS2, CCDC150, CCDC34, CCNA2, CCNB1, CCNB2, CDC20, CDC25C, CDCA3, CDCA4, CDCA5, CDCA8, CDK1, CDK16, CDK2, CDKN2C, CDKN3, CDT1, CENPA, CENPE, CENPF, CENPH, CENPK, CENPL, CENPM, CENPN, CENPO, CENPU, CENPW, CEP55, CHAC2, CHAF1A, CKAP2, CKAP2L, CKS1B, CKS2, CMC2, COMMD4, COQ2, COX8A, DBF4, DEPDC1, DHFR, DLGAP5, DNAAF3, DNMT1, DTL, DTYMK, E2F7, ECT2, EME1, ESCO2, EXOG, FAM111A, FANCD2, FANCG, FANCI, FBL, FBXO5, FEN1, FHL1, FOXM1, GGH, GINS2, GMNN, GPR75, GPSM2, GTSE1, H2AZ1, H2AZ2, HAUS4, HIF1AN, HJURP, HMGB2, HMGB3, HMGN2, HMGXB4, HMMR, HYLS1, IQGAP3, JPT1, KIF11, KIF14, KIF15, KIF18A, KIF20B, KIF22, KIF23, KIF2C, KIF4A, KIFC1, KNL1, KNSTRN, KNTC1, LDLRAP1, LGALS1, LIG1, LMNB1, LMNB2, LRR1, MAD2L1, MAGOHB, MASTL, MCM2, MCM4, MCM5, MCM7, MELK, MIS18BP1, MKI67, MND1, MXD3, MZT1, NCAPG, NCAPH, NCAPH2, NDC80, NEIL3, NEK2, NLE1, NMU, NNAT, NNT, NOD1, NSUN7, NUDT1, NUF2, NUSAP1, OIP5, ORC6, PAK4, PBK, PCLAF, PIMREG, PLK1, PLK4, PLN, POC1A, POLA2, POLR2D, PRC1, PRIM1, PRR11, PSMC3IP, PSRC1, PTTG1, RACGAP1, RAD51AP1, RAN, RANGAP1, RASSF1, REEP4, REXO5, RFC2, RFC4, RFC5, RFWD3, RNASEH2A, RPL39L, RRM1, RRM2, RUMY3, RUVBL2, SAC3D1, SACK1D, SAE1, SAMD13, SF3A2, SGO1, SGO2, SHCBP1, SKA3, SKP2, SLC16A13, SLC37A4, SLC4A11, SLF1, SMC2, SMC4, SPAG5, SPC24, SPC25, SPDL1, STMN1, STRN4, TACC3, TBC1D31, TCF19, TEX30, TK1, TMEM106C, TMEM160, TMEM97, TMPO, TMSB15A, TMSB15B, TNPO2, TOP2A, TPX2, TRAIP, TRIP13, TTK, TUBA1B, TUBB6, TUBG1, TYMS, UBE2C, UBE2T, UCP2, UHRF2, YPEL1, ZBTB45, ZMYND10, ZNF367, ZNF773, ZWILCH, ZWINT

Column: 41467_2020_16225_MOESM7_ESM.xlsx-Sheet1-Supplementary_Data_4_Gene_list_of_clusters_after_grafting_grafted_cells_into_the_midbrain
Caption: Supplementary Data 4
Genes (630): AASDH, ABCA1, ABHD3, ABHD5, ACAA1, ACO2, ACSBG1, ACYP2, ADAMTS1, ADCY2, ADIRF, ADM, AGT, AHCYL1, AIFM3, AIG1, AK1, AKR1C3, AKR7A2, ALAS1, ALDH2, ALDH4A1, ALDH6A1, ALDH7A1, ALDOC, ANGPTL4, ANK2, ANXA1, APC, APLNR, APOC1, APOE, AQP1, AQP4, ARC, ARHGAP5, ARID5A, ARL2, ARL4D, ARL6IP1, ARRDC3, ASCC1, ASF1A, ASPNAT, ASRGL1, ATF3, ATF7IP2, ATP1A2, ATP1B2, ATP5F1B, ATP5PB, ATP6AP2, ATP6V1H, AZIN1, B3GAT2, BAALC, BAG3, BAMBI, BBOX1, BBS2, BCAN, BCL2, BCL6, BDH2, BLVRB, BMPR1B, BNIP3, BRD2, BTBD17, BTG2, C11orf71, C12orf76, C18orf32, C3orf70, C6orf62, CABCOCO1, CALM1, CAMTA1, CANX, CAPZA2, CCDC184, CCL2, CCN1, CCNL1, CD24, CD44, CD74, CD83, CD99, CDC42EP4, CDK17, CDK2AP1, CDKN1A, CEBPB, CEBPD, CELF2, CERS1, CETN2, CFAP126, CFAP144, CFAP276, CFAP52, CFAP90, CH25H, CHI3L2, CIAO2B, CIMAP3, CITED2, CKB, CKS2, CLDN5, CLIC4, CLK1, CLNS1A, CLU, CNDP2, CNN3, CNP, CNTN1, COA3, COMT, COPE, CPE, CPNE4, CPXM2, CRB2, CRISPLD1, CRLF1, CRYAB, CRYL1, CSPG5, CSRNP1, CSRP1, CST3, CTNND2, CX3CL1, CXCL14, CXCL2, CXCL3, CXCR4, DARS1, DBI, DCK, DCLK2, DDAH1, DDIT3, DDIT4, DDR1, DDT, DEAF1, DIPK2A, DKK3, DNAJB1, DNAJB4, DNER, DNPH1, DOK5, DPYSL2, DTNA, DUSP1, DYNLT5, DZIP3, ECRG4, EDNRB, EFEMP1, EGLN3, EGR1, EGR2, EIF1B, ELOVL5, EMC2, EMX2, ENHO, ENKUR, ENO1, ENOPH1, EPAS1, EPHX1, ESD, ETFRF1, ETNPPL, EZR, F3, FABP7, FADS2, FAIM, FAM107A, FAM181A, FAM181B, FAM53C, FAM81B, FAS, FAT3, FBXO2, FBXO8, FDPS, FEZ1, FEZ2, FGF1, FGFR3, FHL1, FIBIN, FJX1, FNTA, FOS, FOSB, FOXJ1, FRMD3, FUT9, FXYD1, FZD3, GABARAPL2, GABBR1, GABBR2, GADD45B, GAN, GAPDH, GAS2L1, GASK1B, GATM, GBP1, GCSH, GEM, GET1, GFAP, GGCT, GJA1, GLIS3, GLO1, GLUD1, GLUL, GNB2, GNB4, GNG11, GOLIM4, GPM6A, GPM6B, GPR137B, GPR37L1, GPRC5B, GPT2, GRAMD2B, GRIA1, GRM3, GRSF1, GSTM3, GTF2B, GYG2, H2AX, H2AZ1, H2BC21, HACD3, HADHB, HAS2, HEPACAM, HEPN1, HES6, HEXIM1, HEY2, HIF1A, HILPDA, HLA-DRA, HLA-DRB1, HLA-E, HMGCR, HMGCS1, HNMT, HNRNPA2B1, HNRNPDL, HOPX, HSD17B12, HSD17B14, HSDL2, HSPA1A, HSPA1B, HSPA2, HSPA5, HSPA8, HSPA9, HSPB8, HSPE1, HTRA1, ICAM1, ID1, ID2, ID3, ID4, IDH1, IDH2, IDI1, IER2, IER5, IFI27L1, IFI27L2, IFIT3, IFRD1, IGFBP7, IGSF1, IL6, ING1, INSIG1, INTS6, IQCK, IRF1, IRF8, ISCA2, ITGAV, ITM2C, ITPKB, JAM2, JUN, JUNB, KBTBD7, KCNE5, KCNJ16, KCTD1, KIAA0930, KIFBP, KLF10, KLF6, LAMP1, LAP3, LAPTM4B, LDHB, LDLR, LGI1, LGI4, LHPP, LIMCH1, LIX1, LMCD1, LPAR4, LPL, LRATD2, LRIF1, LRIG1, LRRC3B, LRRIQ1, LRRN3, LYRM2, MAFB, MAFF, MAMDC2, MAOB, MAP1LC3B, MAPK4, MAPK8IP1, MARCKSL1, MATN2, MBOAT2, MCL1, MEIS2, METRN, METTL15, MGST1, MID1IP1, MIDN, MLC1, MLF1, MOK, MORN2, MORN5, MPC1, MRNIP, MSMO1, MSX1, MT1E, MT1F, MT1G, MT1M, MT1X, MT2A, MT3, MTHFD2L, MXI1, MYC, MYO10, NAMPT, NARS1, NAV1, NCAN, NDRG2, NDUFA7, NDUFB5, NEK11, NEU1, NFIA, NFIB, NFKBIA, NFKBIZ, NHSL1, NIPSNAP2, NKAIN3, NKAIN4, NLRP1, NOVA1, NPAS3, NPHP4, NR2F1, NR4A1, NSMF, NTM, NTN1, NTRK2, NTS, NUDCD2, NUDT4, NUPR1, NXT2, OGFRL1, OLFM2, PAMR1, PAPSS1, PAQR6, PARP1, PAX6, PBXIP1, PCDH9, PDCD10, PDE4B, PDLIM3, PDLIM5, PEA15, PEBP4, PFKFB3, PFKL, PFKP, PGF, PHGDH, PHYHIPL, PIERCE1, PIGA, PKM, PLAAT4, PLCG2, PLEKHB1, PLK2, PLOD2, PLP1, PLPP3, PLSCR4, PMP2, PNKD, PNRC1, POLE4, POLR2G, PON2, POR, PPP1R10, PPP1R15A, PPP1R3C, PPP1R42, PPP2R1A, PPP2R2B, PPT1, PRDX1, PRTFDC1, PRXL2A, PSAP, PSAT1, PSENEN, PTGDS, PTGES3, PTPRA, PTPRZ1, PTTG1, PTX3, PYCR2, QKI, RAB18, RAB4A, RAB5A, RAB5C, RAMP1, RANBP3L, RASD1, RASSF4, RBM22, RBM7, RCAN1, RDH11, RDX, RFTN2, RFX4, RFXANK, RGMA, RGS16, RGS20, RHOB, RIDA, RIMKLB, RIPK2, RND1, RNF13, RRAD, RSPH1, RSPO2, RSRC2, RSRP1, RTF2, RTN1, RTN3, S100A1, S100A10, S100B, S1PR1, SAR1B, SAXO6, SC5D, SCD, SCD5, SCG3, SCRG1, SDC3, SDCCAG8, SDHAF3, SEMA6D, SEPHS2, SEPTIN7, SERPINE2, SERPINI1, SERTAD1, SERTAD3, SFT2D1, SFXN5, SGCE, SGK1, SH3BGR, SH3GL2, SIPA1L2, SIRAL1, SIRT2, SLC18B1, SLC1A2, SLC1A3, SLC1A4, SLC22A6, SLC25A18, SLC25A25, SLC25A33, SLC2A3, SLC39A12, SLC44A1, SLC44A3, SLC4A4, SLCO1C1, SLIT2, SMIM30, SMOC1, SNAPC1, SNAPIN, SNTA1, SOCS3, SOD3, SON, SORBS1, SOX2, SOX9, SPAG16, SPARC, SPARCL1, SPMIP6, SPTSSA, SRI, SRP9, SRSF2, SRSF3, SRSF7, SSPN, ST8SIA1, STOM, STRADB, SULF1, SYT11, TALDO1, TAP1, TBCB, TCF7L2, TCIM, TECR, TESC, THBS2, THRA, TIPARP, TMBIM6, TMEM163, TMEM170A, TMEM255A, TMEM47, TMEM9B, TNC, TNRC6B, TOB1, TPI1, TPST1, TRA2A, TRA2B, TRIL, TRIM47, TRIP6, TSC22D4, TSPAN3, TSPAN7, TTYH1, TUBA1A, TUBB2A, TUBB2B, TUFM, UBC, UBE2E1, UBL3, UBXN11, UGP2, VCAM1, WBP2, WDFY2, WLS, YAF2, YWHAE, ZBTB2, ZC3H12A, ZDHHC14, ZDHHC2, ZFP36, ZFP36L1, ZFP36L2, ZFR, ZFYVE21, ZMYND10, ZNF385A

Column: 41467_2020_16225_MOESM7_ESM.xlsx-Sheet1-Unnamed_1
Caption: Supplementary Data 4
Genes (567): A2M, ACTA2, ACTG2, ACTN1, ACTR3B, ADGRD1, AEBP1, AFAP1L2, AHR, AKAP12, AKR1C1, AKR1C2, ALDH1A1, ALDH1A2, ALDH1A3, ALG2, ANG, ANKH, ANKRD28, ANTXR1, ANXA2, ANXA5, AOPEP, APELA, APOD, APRT, ARF1, ARHGAP29, ARID5B, ARL1, ARL4A, ARL6IP4, ARPC1B, ARPC5, ATP1A1, ATP2B1, ATP6V1G1, ATRAID, AXL, B2M, BGN, BICC1, BMP4, BPGM, BST2, BTF3, C11orf58, C11orf96, C19orf81, C1GALT1C1, C1R, C1S, C3, C5orf15, CALD1, CALU, CAST, CAV1, CAV2, CAVIN1, CAVIN2, CAVIN3, CBR3, CBX3, CCDC80, CCNDBP1, CD164, CD320, CD63, CD9, CDC42EP3, CDH11, CERCAM, CES1, CFH, CHGB, CHIC2, CHID1, CHL1, CHMP4B, CHST11, CKAP4, CLCF1, CLEC11A, CLIC1, CNIH4, CNN2, CNPY2, CNPY4, COL1A1, COL1A2, COL3A1, COL6A1, COL6A2, COLEC12, COMMD6, CORO1C, COX7A2L, CP, CPQ, CPVL, CPXM1, CRABP2, CREB3, CREB5, CTHRC1, CTNNAL1, CTSC, CTSH, CTSK, CXADR, CXCL12, CXCL8, CYBA, CYTL1, DAP, DCN, DDOST, DDX24, DKK1, DNAJB9, DNAJC3, DPP7, DPT, DRD5, DSTN, ECEL1, ECM1, EEF1A1, EEF1D, EFEMP2, EFHD1, EGFL7, EIF3E, EIF3L, EIF5B, ELF1, EMID1, EMILIN1, EMP2, ENPP1, EPCAM, ERGIC3, ERP29, ERP44, ESM1, F13A1, FAM114A1, FBLN1, FBLN2, FBN1, FBXO32, FCGRT, FGL2, FHL2, FILIP1L, FKBP10, FKBP1A, FKBP2, FKBP7, FMOD, FN1, FNDC3B, FXYD6, GBP2, GLB1, GLIPR1, GLT8D2, GNL3, GPX3, GPX8, GRN, GSN, GSTO1, GUSB, HDAC2, HEXA, HEXB, HLA-A, HLA-C, HMGA1, HNRNPA1, HNRNPA3, HP, HSD17B11, HSP90B1, HSPB1, HYAL2, IBSP, IER3IP1, IFI16, IFI6, IFITM1, IFITM2, IFITM3, IFNGR2, IGFBP2, IGFBP3, IGFBP4, IGFBP5, IGFBP6, INAFM1, INHBA, IQGAP1, ISG15, ISG20, ISLR, ITFG1, ITGB1, ITM2B, JTB, KAZALD1, KDELR2, KDELR3, KIAA0040, KLF4, KRT18, KRTCAP2, LAMA4, LAMC1, LAPTM4A, LARP6, LEF1, LEPR, LGALS1, LGALS3BP, LIMA1, LMAN2, LMNA, LRPAP1, LRRC17, LRRC59, LRRFIP1, LUM, LURAP1L, LY6E, LY96, MAB21L1, MANF, MCUB, MDFIC, MDK, MEST, MFAP2, MFAP4, MFGE8, MIPOL1, MLEC, MLLT3, MMP2, MMP23B, MRAP2, MTUS1, MXRA8, MYADM, MYDGF, MYH9, MYL12A, MYL12B, MYL6, MYL9, NACA, NENF, NFE2L2, NINJ1, NKD1, NOP53, NOTUM, NPC2, NPM1, NPTX2, NREP, NSG1, NUCB2, OAF, OCIAD2, OGFOD3, OLFML3, OSR2, OST4, OSTC, OTOR, P2RY14, P4HA2, PALLD, PAM, PCBP1, PCDHB2, PCOLCE, PDGFD, PDGFRA, PDIA3, PDIA4, PDIA6, PDLIM1, PDLIM7, PER2, PFDN5, PFN1, PGRMC1, PHACTR2, PHLDA2, PIGT, PITX2, PLA2G2A, PLAT, PLBD1, PLD3, PLEKHA4, PLEKHO1, PLP2, PLPP5, PLTP, PODNL1, POLR2M, PPA1, PPDPF, PPIB, PPIC, PPP1R14A, PRDX4, PRELP, PROS1, PRRG3, PRSS23, PRXL2C, PSMA4, PSMB1, PSMD12, PTGER2, PTMA, PTMS, PTN, PTPRE, PYCARD, QPCT, RAB11A, RAB32, RAB34, RACK1, RAMP2, RARRES2, RBMS1, RBMS3, RBP1, RBP4, RCN3, REEP3, RHOH, RNASET2, RND3, RPL10, RPL10A, RPL11, RPL12, RPL13, RPL13A, RPL14, RPL15, RPL17, RPL18, RPL18A, RPL19, RPL21, RPL22, RPL23, RPL23A, RPL24, RPL26, RPL27, RPL27A, RPL28, RPL29, RPL3, RPL30, RPL31, RPL32, RPL34, RPL35, RPL35A, RPL36, RPL36A, RPL36AL, RPL37, RPL37A, RPL38, RPL39, RPL4, RPL41, RPL5, RPL6, RPL7, RPL7A, RPL8, RPL9, RPLP0, RPLP1, RPLP2, RPN2, RPS11, RPS12, RPS13, RPS14, RPS15, RPS15A, RPS16, RPS17, RPS18, RPS19, RPS2, RPS20, RPS21, RPS23, RPS24, RPS25, RPS26, RPS27, RPS27A, RPS28, RPS29, RPS3, RPS3A, RPS4X, RPS5, RPS6, RPS7, RPS8, RPS9, RSL1D1, S100A11, S100A16, S100A4, S100A6, S1PR2, SAR1A, SAT1, SCARB2, SCG5, SCGB1A1, SCGB3A1, SCPEP1, SCUBE2, SDC2, SDF2L1, SDF4, SEC24D, SEC31A, SEC61B, SEC61G, SEC63, SELENOF, SELENOM, SELENOS, SERF2, SERPINA1, SERPIND1, SERPINE1, SERPINF1, SERPING1, SEZ6L2, SFRP4, SIL1, SIVA1, SLC12A2, SLC25A6, SLPI, SNRPB, SNRPD2, SNRPE, SOX4, SPG21, SPHK1, SPINT2, SPOCD1, SPSB1, SRP14, SRP19, SRPX2, SRSF9, SSR2, SSR4, STC1, STEAP1, STK17A, SUB1, SURF4, SVIL, SYCE1L, TAGLN, TBX18, TCEA3, TCF12, TCF4, TCN2, TCTN1, TF, TFF3, TGFB1I1, THBS4, THSD4, TIMP1, TM4SF1, TM4SF18, TMED10, TMED2, TMED3, TMED4, TMED9, TMEFF2, TMEM165, TMEM167A, TMEM176A, TMEM176B, TMEM178A, TMEM233, TMEM258, TMEM39A, TMEM45A, TMEM59, TMEM70, TMEM98, TMF1, TMSB10, TMSB4X, TNFAIP6, TNFRSF11B, TNFRSF12A, TNFRSF21, TNFSF10, TPH1, TPM1, TPM2, TPM4, TPT1, TRAM1, TRMT112, TRPM3, TSC22D1, TSHZ2, TSLP, TSPAN13, TSPAN4, TSPO, TSPYL1, TUBA1C, TUBB6, TUSC3, TWSG1, TXNDC15, TYMP, UBA52, UBALD1, UBE2B, UBE2I, UFM1, UGDH, VCAN, VCL, VGLL4, VIM, VKORC1, WEE1, WIF1, WTAP, WWTR1, XBP1, ZYX
